Gene lists read by software from the paper's tables and supplementary files (Rummagene). Names were converted to human gene symbols, whatever the organism studied; row order is not kept.

Genes (11): MBOAT1, MICAL2, OXTR, PLEKHA1, POLH, RUNX1, SERTAD3, TMBIM4, TP53INP1, XIAP, ZNF446
Column: main.nxml-Table_1-miR-6850-5p_-3p

Paper: PMC12636381
